Paper: PMC8155357
Gene lists read by software from the paper's tables and supplementary files (Rummagene). Names were converted to human gene symbols, whatever the organism studied; row order is not kept.

Column: Table_1.DOCX-0-gene
Caption: (20.5%) that were evaluated to be variants of uncertain significance (VUS) by ACMG/AMP criteria (**Supplementary Table 1**)  Click here for additional data file
Genes (14): ADGRV1, CACNA1H, CHD2, HCN1, KCNB1, KCNN2, KCNQ2, KCTD7, PHGDH, SCN1A, SCN1B, SCN2A, SETD2, SLC1A2

Column: fped-09-635703.nxml--Gene
Caption: in 29 infants (39.7%) were graded pathogenic or likely pathogenic variants associated with EEs (**Table 2**)  Profiles of identified pathogenic or likely pathogenic sequence variants in the patients with EEsSCN1AWDR26DPYDGABBR2CACNA1ESCN2APCDH19KCNT1KCNQ2NF1SCN3ASCN8ACDKL5GABRA1
Genes (14): CACNA1E, CDKL5, DPYD, GABBR2, GABRA1, KCNQ2, KCNT1, NF1, PCDH19, SCN1A, SCN2A, SCN3A, SCN8A, WDR26
